Paper: PMC9388742
Source: Rummagene, which extracts columns of genes from supplementary tables. Genes are given as human symbols even where the study used another organism, and not in the table's order.

Column: fgene-13-924287.nxml--Genotype
Caption: days to 50% flowering (DFF), days to maturity (DM), and hundred seed weight (HSW) (**Table 1**)  Mean yield- Yield performance (Kg/ha), days to Fifty percent Flowering (DFF), days to maturity (DM), 100 Seed Weight (HSW) and disease Index (DI) of chickpea at six locations during 2017–2018IL1IL2IL3IL4IL5IL6IL7IL8IL9IL10WR 315Pusa 391JG 16 (National Check)
Genes (10): CXCL8, IL10, IL1A, IL2, IL3, IL4, IL5, IL6, IL7, IL9
